Source: Rummagene, which extracts columns of genes from supplementary tables. Genes are given as human symbols even where the study used another organism, and not in the table's order.

Genes (8): BCL2, MAP2K1, KRAS, MAPK1, SIRT1, PTEN, ESR1, FOS
Column: JDI-16-1993.nxml-Table_4-Node

Paper: PMC12578667
